Paper: PMC9485712
Source: Rummagene, which extracts columns of genes from supplementary tables. Genes are given as human symbols even where the study used another organism, and not in the table's order.

Column: 9683819.f1.docx-0-Table_S1_A_list_of_102_genes_related_to_oxidative_stress_and_the_prognosis_of_lung_adenocarcinoma
Caption: Table S1: a list of 102 genes related to oxidative stress and the prognosis of lung adenocarcinoma  Click here for additional data file
Genes (24): BAK1 CDK1 DHFR ECT2 EIF2S1 ERO1A FOSL1 GJB2 GLRX2 GPR37 GPX8 MEAK7 MELK MMP14 NUDT1 PPIA PSMB5 PXN RELA SPHK1 STC2 STK24 TRPA1 TXN

Column: 9683819.f1.docx-0-Table_S1_A_list_of_102_genes_related_to_oxidative_stress_and_the_prognosis_of_lung_adenocarcinoma_1
Caption: Table S1: a list of 102 genes related to oxidative stress and the prognosis of lung adenocarcinoma  Click here for additional data file
Genes (24): ABCD1 ABL1 CHCHD2 COL1A1 ERCC1 FANCD2 GATA4 GCLC GSS HDAC2 HNRNPM HSF1 HSPA1A IL1A NDUFA12 NDUFB4 NDUFS2 NUDT15 PCNA PPIF PSEN1 SOD1 THG1L VNN1

Column: 9683819.f1.docx-0-Table_S1_A_list_of_102_genes_related_to_oxidative_stress_and_the_prognosis_of_lung_adenocarcinoma_2
Caption: Table S1: a list of 102 genes related to oxidative stress and the prognosis of lung adenocarcinoma  Click here for additional data file
Genes (24): ABCC1 ADIPOQ ANKRD2 ATP2A2 BMP7 FABP1 HSPA1B MAPK7 MCL1 MET P4HB PARP1 PDCD10 PML PPP1R15B SIGMAR1 SLC25A24 SLC7A11 SRXN1 STK26 TAT TOR1A UBQLN1 VRK2

Column: 9683819.f1.docx-0-Table_S1_A_list_of_102_genes_related_to_oxidative_stress_and_the_prognosis_of_lung_adenocarcinoma_3
Caption: Table S1: a list of 102 genes related to oxidative stress and the prognosis of lung adenocarcinoma  Click here for additional data file
Genes (24): ADAM9 BTK CA3 CAT FANCC GCLM GPR37L1 GPX3 HEBP2 KCNA5 MGMT NME8 PAWR PDK2 PRDX6 PTPRN PXDN RBPMS SCGB1A1 SELENOK SELENOP SESN3 STAT1 STOX1

Column: 9683819.f1.docx-0-Table_S1_A_list_of_102_genes_related_to_oxidative_stress_and_the_prognosis_of_lung_adenocarcinoma_4
Caption: Table S1: a list of 102 genes related to oxidative stress and the prognosis of lung adenocarcinoma  Click here for additional data file
Genes (6): ANGPTL7 HGF KRT1 NEIL1 PRKCD TP53INP1
